Source: Rummagene, which extracts columns of genes from supplementary tables. Genes are given as human symbols even where the study used another organism, and not in the table's order.

Genes (30): ANLN, ATAD2, AXL, C9orf40, CDC25A, CDCA4, CDK6, CHAF1B, CHEK1, CKS2, CORO1C, CPEB3, DCBLD2, DCDC2, DNAJB9, DNMT3B, ENAH, FRMD6, GDF11, KIF23, NPTXR, PAPPA, PRR11, RACGAP1, SATB2, SMIM14, SNAI2, TMEFF1, WDR76, WEE1
Column: fonc-11-615234.nxml--Gene_symbol
Caption: patients, we performed the univariate Cox regression analyses in the 80 patients from TCGA (**Table 3**)  Statistical analyses associated with the OS of the mRNAs and lncRNAs in the ceRNA networkKPNAPRR11CDC25AKIF23ANLNCHAF1BRACGAP1CHEK1SATB2DNMT3BMCMCORO1CAXLCDCA4TMEFF1WEE1CKS2CDK6C9orf40ENAHGDF11WDR76ATAD2CPEB3NPTXRPAPPASNAI2DCDC2DNAJB9AC026470.1DCBLD2FRMD6SMIM14hsa-miR-302ahsa-miR-302bhsa-miR-503AC091057.1AC022150.4SGMS1.AS1LINC00689AC087741.1MSC.AS1RUNDC3A.AS1

Paper: PMC8104912
